Paper: PMC5295096
Gene lists read by software from the paper's tables and supplementary files (Rummagene). Names were converted to human gene symbols, whatever the organism studied; row order is not kept.

Column: nutrients-09-00052.nxml--Inflammatory_Markers
Caption: CRP, IL-4, IL-6, IL-9, IL-15, eotaxin, G-CSF, GM-CSF, and IP-10 in the recovery samples (**Table 3**)  Spearman’s correlations between vitamin D concentration and demographic data, clinical characteristics, and inflammatory markers by baseline and after recoveryrsCRPIL-1βIL-1raIL-4IL-6IL-8IL-9IL-10IL-15eotaxinBasic-FGFG-CSFGM-CSFTNF-αIP-10VEGF
Genes (10): CCL11 CRP CXCL10 IL10 IL15 IL1RN IL4 IL6 IL9 VEGFA
